Paper: PMC13572315
Gene lists read by software from the paper's tables and supplementary files (Rummagene). Names were converted to human gene symbols, whatever the organism studied; row order is not kept.

Column: mmc1.docx-0-Abbreviations
Genes (29): ACSL4, BMP15, CAT, CD36, CD68, FABP4, FAS, FTH1, GPX4, HMOX1, HSPA1A, IL6, KEAP1, LIPE, LPL, LYST, MC4R, MRC1, NQO1, PNPLA2, POU5F1, PTGS2, SIRT1, SIRT3, SOD1, TFRC, TJP1, TNFRSF11B, TNFSF11
